Paper: PMC10126311 (part 2 of 2)
Source: Rummagene, which extracts columns of genes from supplementary tables. Genes are given as human symbols even where the study used another organism, and not in the table's order.

Column: CTM2-13-e1234-s005.xlsx-Table_S4-Unnamed_28
Caption: Supporting Information  Click here for additional data file
Genes (600): CD55, MT-ND1, TALDO1, TNFRSF1A, SEMA3D, SLC25A3, GSDMD, TM4SF18, TAPBP, RPL28, PSMB8, CHCHD2, EIF1, RNASEH2C, ATP5MC2, HMGB1, PLSCR1, ENY2, NNMT, PDIA3, TXNL4A, GCC2, EHD2, SRSF7, CCN2, SPTBN1, STAB1, GIMAP4, RPS16, FTL, BBLN, SOD2, MT-CO3, HES1, FGL2, BSG, TEX264, AGTRAP, ANXA5, RPS26, PTMA, LGALS9, TKT, MARCKSL1, COPS6, ATP6V1F, ATOX1, SYNE1, AEBP1, TXN, ZRANB2, CAVIN2, MYADM, ADGRL4, ACTA2, KBTBD11, CTSB, MYL6, PRDX6, TOMM7, NDUFB1, XRN2, RPL18, RPL35, PSMB3, PA2G4, RPL37, RACK1, ZC3H15, NHERF2, SNRPD2, CTSL, BAX, BACE2, H1-10, CARHSP1, NACA, POMP, HSPD1, PDIA6, NFKBIA, RRBP1, CCDC85B, AHNAK, TAGLN, PCBD1, CAPZB, AP2M1, TPM4, RPLP0, BST2, COMMD6, ZNHIT1, EMILIN1, ID3, RPL13, TMEM258, UBXN4, NCOA7, COL4A1, COPS9, MIF, RPL18A, ARF5, RNH1, COX7A2, NAA38, IL32, C1QBP, FLNB, PNISR, PSMB1, UBE2I, COX5A, DEPP1, RPL14, C19orf53, ATP5MF, CLEC2B, PSMB2, RPL10, SCAND1, NDUFS2, RPL19, DLG1, TIMM13, NDUFA1, UBA52, MRPL20, HLA-C, RPS19, PIM3, MPP7, MT-ND5, TMEM255B, S1PR1, CEBPB, TPM3, FTH1, SSR2, UBL5, SPARCL1, GIMAP7, GRAMD1A, PTPN14, IFI16, ECHS1, PDCD5, ATP5MJ, S100A11, CCND1, RGS16, S100A16, CTSS, EGFL7, CAV2, SH3BGRL3, PNP, RALGAPA2, SVIL, RPS21, LIMS1, SEC61G, COL1A1, NDUFC1, SPSB1, PTPRE, GTF2H5, SPARC, C12orf57, IER2, ATP5PD, UQCR10, H4C3, NDUFB10, LDHA, RBP1, NARF, TBCB, FNBP1L, CLEC14A, FABP5, CALR, TNIP2, MDFIC, RPL11, MRPS21, PARK7, RPL37A, TNXB, RPS6, N4BP2L2, CD81, HNRNPAB, COL3A1, SRM, RBIS, NASP, RPS3, ARID1B, TIE1, MT-ND3, RPS15A, PTP4A2, UQCRH, FIS1, HLA-B, ANTXR2, EIF3G, JAK1, COX7C, SPP1, CD9, CD34, HIF1A, PSME2, SOX4, DCN, RPSA, SAT1, DDX17, S100A13, HSP90AB1, CD74, TSHZ2, RPL7A, TMEM219, HNRNPA1, TMEM165, NDUFB2, NOL7, PNN, RPL3, TGM2, SFPQ, ATP5MC1, DDX3X, SEC61B, ROMO1, P4HB, RAB13, DKK3, RPLP2, CAP1, SOCS3, CLTB, IGFBP7, PSMD4, DNAJC7, NAMPT, RAB5C, EIF3F, TCF25, RAB31, STAT3, HSPA1A, HNRNPU, NMT2, SESN3, UBB, DDIT4, SQSTM1, PDLIM1, SPCS3, NT5E, SSR4, DDX24, H2AJ, UQCRQ, MRPL52, IFITM3, IGFBP4, IGFBP6, ERP29, PSMB5, HNRNPA0, NUCLEOLIN, PRDX4, RPS8, AKAP12, CCT3, FKBP1A, CRIM1, PPDPF, SULF2, UFC1, TMEM204, CAST, ATP5IF1, NICOL1, APRT, RPGR, HSBP1, S100A4, NDUFA3, TFF3, PKM, CCL16, FRMD6, UBE2D3, LHFPL6, ARL6IP1, COX14, FAM3C, MMP2, RPS27A, RPL36AL, GRB2, COX7B, SRSF5, NDUFB4, VAMP5, CCDC80, IGF1, FKBP8, CIB1, FHL3, CST3, GPX1, NDUFS8, ATP5MC3, LSM7, PDPN, ARLN, AURKAIP1, C1S, KRTCAP2, HSPA5, HSP90B1, ALDH1A1, EMP1, COX6B1, COX5B, NUDT16, TUFM, ARPC2, DBI, CASP4, HNRNPDL, NHP2, RPS14, MAF, FILIP1L, EIF3K, NTN4, PRMT1, UQCRB, CNKSR3, CTSH, SNRPG, MT-ND4, CCDC71L, OAZ1, ETS2, ARPC5L, FXYD5, JUNB, CAV1, XBP1, IGFBP2, PSMD8, RPS4X, LAPTM5, RPS23, MT-ND6, SRP14, RPL22, RPL23A, RPS5, ACTB, NXN, ASPH, TAF1D, SNTB2, PTTG1IP, NPM1, C1R, SSR3, ENO1, S100A6, RNF181, RHOB, CEBPD, ACVRL1, GAPDH, TMA7, MT-CYB, EEF1D, YWHAB, CFL1, RRAS, SSB, PRDX5, HSPG2, MT-CO2, RPS12, PSMB9, WARS1, LAMTOR1, RPL32, RPS13, EDF1, GUK1, PODXL, RPL7, ARL6IP4, FAU, ENG, ZNF704, PGK1, ACTG1, TCEAL4, SLC25A37, HNRNPA2B1, MRPL41, ARGLU1, SERPINB6, HNRNPD, PFN1, ADIRF, VMP1, GSTP1, RPL39, MTUS1, COL6A2, PPP1R14B, LAMB1, PARVB, ELOB, TIMP1, FABP4, FN1, RPL35A, H2AZ1, MT2A, NFE2L2, ABCG1, RPS28, COPE, PLSCR4, TNFRSF14, VGLL4, CTHRC1, RPS9, YBX1, DHRS7, SELENOS, SLIRP, RPL41, XRCC5, TPI1, CSNK1A1, RPL30, EMCN, FAM43A, IFT43, PFDN2, ACTN1, NUCB1, TMSB10, CCNL1, H3-3B, RPLP1, CLIC1, PRELID1, ACTG2, ATP5F1D, ATP5F1E, AKR1A1, RPS2, IFITM2, MT-ND2, HLA-DRA, TNFSF10, EEF1B2, CD99, PSMA7, SERF2, COL1A2, COXFA4, OST4, SEM1, RPS19BP1, SLC25A6, CDC42EP5, PSMA4, BCAP31, RPS25, PRXL2A, HMGN1, ID1, MT-CO1, LAP3, RPS27, TAGLN2, CD63, MGP, MPG, SEMA3A, SSBP1, LGALS1, TYMP, SELENOM, NDUFS5, ATP5ME, MT-ATP6, EFNA5, SFRP1, NDUFS6, RPL36, PHPT1, PXDN, ARPC3, SNU13, CYBA, MRPL57, CCT5, MRPS18C, SF3B1, RPL6, GFUS, VDAC1, RAI14, EEF1A1, CCL21, PSMB6, GMFG, NDUFA12, RBM25, TIMM8B, GSTO1, HLA-DRB1, RPS7, PPIB, ELOC, GPX4, CLDN5, RHOC, ATP5MK, EIF3I, RAN, GPRC5B, SF3B6, IL6ST, RPL8, ERICH1, RPL34, SERPING1, RBM39, DYNLT1, RPL12, TXNDC17, TPT1, RNF7, ACKR3, SP100, HINT1, SF1, RPL4, MVP, COL4A2, SPRY1, SUB1, FUS, CHMP2A, PFDN5, RPL21, COL18A1, EMP2, S100A9, FHL1, APEX1, LAYN, SERPINH1, TMEM208, F2RL3, SELENOH, LYVE1, RPS24, LAMTOR2, CDC37, PSMC5, TNS1, PRRC2C, SERP1, C11orf96, RAC1, ATP6V0B, VCP, GAS6, APOD, UBXN1, MT-ND4L, PGAM1, PRCP, LUM, AP2S1, IGFBP5, RSRP1, RPS15

Column: CTM2-13-e1234-s005.xlsx-Table_S4-Unnamed_35
Caption: Supporting Information  Click here for additional data file
Genes (144): LAPTM5, PIK3R1, CD69, ID2, SPP1, RPL3, UBB, PGK1, CST3, RPL13, H4C3, IFI6, CCL5, MIF, RPS4X, IRF1, ISG20, TXNIP, S100A9, IGFBP4, KLF6, FOS, RPS25, PABPC1, RPS27, GADD45B, TPM4, S100A10, PPP1R15A, RPS16, ZFP36, NDUFS5, GCC2, RPL13A, FXYD5, SRGN, SMAP2, FTL, RPL36, MT-CO3, HSPE1, COL3A1, RPS10, CYBA, RPL26, NFKBIA, HSP90B1, HSPA1B, YWHAB, LDHA, CD63, TPT1, TSC22D3, JUN, ZFP36L1, SLC2A3, HSP90AA1, XAF1, RPL27A, PTPRC, MT-ND3, CD74, GAPDH, RPL8, CD48, GZMA, TIMP1, NR4A1, ZFP36L2, MGP, RPL36AL, S100A6, HBB, FYN, FOSB, RPS9, RPS20, CTSB, ALOX5AP, CXCR4, TMEM258, LEPROTL1, MT-ND5, PPDPF, HSPA1A, RPL6, RPL23A, IFITM3, C1QB, SPOCK2, FTH1, IFI27, MT-ND4, MT-ND1, MT-ATP6, CD44, MT-CYB, IGFBP7, FAU, JUND, YME1L1, HSP90AB1, SLA, FN1, IL7R, SSR4, HLA-C, IER2, MT-CO1, HSPA8, JUNB, RPL10, BRD2, SEC61B, CD7, SARAF, PPIB, SMCHD1, EML4, S100A11, AHNAK, MYL6, INTS6, STAT3, DNAJB1, DNAJA1, CRIP1, COL1A1, C1QA, HLA-DRA, CD52, DUSP1, FYB1, BTG2, RPS28, GMFG, HLA-B, SERF2, RPS19, COL1A2, RPS23, RPS21, CIB1, EEF1B2

Column: CTM2-13-e1234-s005.xlsx-Table_S5-Unnamed_16
Caption: Supporting Information  Click here for additional data file
Genes (994): CARD16, RPLP2, ACTN4, RSRP1, CANX, GNB2, N4BP2L2, DDX5, TNIP1, NDUFB11, RPL6, SRSF5, FCGR3A, MORF4L2, NIBAN1, ARHGDIB, C1orf162, RPL8, SERPINB9, PICALM, DDIT4, TNFAIP3, MT-CO1, PHACTR1, CD99, VSIR, SERPINA1, SP110, SAMHD1, ZNF292, ATP5F1D, RPL24, TCF25, S100A10, FYB1, ATP6V1B2, CDA, CNPY3, SRSF3, CAST, TYROBP, PSAP, MAFB, ATP6V0B, FCN1, GPBP1, NEDD8, SERTAD1, ANKRD11, RPS10, RPS21, TMEM50A, CSNK1A1, HSPB1, P4HB, CD164, ATP5MC2, PDE4B, S100A12, RPS9, NDUFC1, H3-3A, SELENOW, HNRNPK, ACKR4, CEBPB, ISG20, AKAP13, UBE2B, CCL4, RBM39, RPL13A, RPL35A, ZFP36L2, ZFAND5, SKP1, ATP2B1, CXCL1, CBX3, LILRB1, SPCS3, CMTM2, EEF1D, PDIA6, H2AZ1, SERP1, MLF2, CST3, POLR2J, TSPO, PAK2, RPL21, CALU, RPS18, COL4A1, LIMS1, CCNL1, RNF149, DDX18, LDHA, GK, NPM1, RPL11, YBX1, PLEK, DNAJA1, PILRA, ANXA1, VAMP2, SERPINB1, RNASET2, HSBP1, PTAFR, SLC11A1, PKM, DYNLRB1, STXBP2, PGK1, HNRNPDL, LAMTOR4, RPS7, ROMO1, DAB2, DNAJB11, MCEMP1, NICOL1, GNB1, RSL24D1, ALPL, HLA-E, LGALS3, SUMO2, S100A6, CIAO2B, SON, IFRD1, TXNIP, RAB21, COX7A2, LY6E, PPP1R12A, TMOD3, CD83, FNIP1, MAP3K2, MPHOSPH8, CXCR2, MT-CO2, GCC2, TNFSF13B, SLC16A3, PET100, RBX1, PARP14, CYBA, CFDP1, SELENOS, VNN2, PTGS2, SRGN, S100A8, AZIN1, DYNLL1, LRRFIP1, CDKN2D, TAX1BP1, CMTM6, CD93, TANK, CD14, EIF1B, WDR1, IFNAR1, IL1RN, MT-ND3, AFF4, ATP5PF, TREM1, CHMP5, ZEB2, MYL12A, WASF2, FGL2, GPX1, RALGDS, FXYD5, RPS2, DDX17, HLA-C, RPL38, PROK2, ATF4, COX6B1, TAGLN2, RPL26, PTBP3, UBC, C3AR1, JUNB, UBE2K, WSB1, UQCRB, ATP6V1F, RACK1, CCL2, ANXA5, CD300E, CYBB, FAM107B, TIMP1, RPSA, WAC, VASP, NFE2L2, ANXA11, TPI1, HMGN2, ATP6V0D1, TRAPPC1, FPR2, UBXN1, MT-ND2, CTSC, RPS3, ANAPC16, BOD1L1, SLC25A37, UBE2D2, MARCKS, CTSB, HM13, DRAP1, RAB7A, LST1, RPS19, TPR, FKBP1A, ELF1, ATP5MG, SRSF7, RPL39, RPS14, TAF7, MYH9, RNF13, GNAI2, ATP5MK, SPCS2, COXFA4L3, ARF1, KLF2, HLA-B, RIOK3, JUN, SLC25A3, SEC61B, BUD31, RPL19, CIRBP, RPS29, MYL6, DSTN, RPS5, GLUL, WTAP, RHOB, LCP2, EEF2, RPL37A, ICAM1, GDI2, RPS16, MT-CO3, PRDX1, CD53, GCA, RAB31, PFDN5, CAPNS1, SH3GLB1, MT2A, DGUOK, EHBP1L1, NDNF, RPS24, RPS27L, DAD1, NDUFA2, BRI3, TMSB10, MX1, GRB2, RPL10A, ATP13A3, IFITM2, HSPD1, PDXK, IGFBP7, LAMP2, PNISR, GOLGA4, TMED10, RPS28, RAB8B, TMEM165, PDIA3, ITM2B, SLC2A3, SNU13, KRAS, RAB1A, FRMD4B, PRRC2C, MORF4L1, SSBP1, RPS20, NACA, LAPTM5, MS4A7, MS4A6A, CEBPD, TGFBI, FCER1G, YME1L1, UQCRH, OLR1, SPP1, TMBIM6, ACTR3, INTS6, RER1, RILPL2, JAK1, RAP1B, RPL34, LYZ, LRRK2, RGS2, PJA2, FOXO3, KLF6, HSP90B1, G0S2, TNFRSF1A, ARPC1B, ATP1B3, HIF1A, HNRNPM, TUBB, FN1, CSTA, JMJD1C, ERO1A, SF1, BZW1, BCL2A1, SOCS3, FLOT1, UBXN4, C6orf62, PSMA1, SQSTM1, COX17, OGA, XAF1, ZNF207, TALDO1, RPL9, IFITM1, GPCPD1, COTL1, GLRX, TUBA1C, EIF2AK2, SRSF4, CTNNB1, LAMTOR1, ACSL3, ACTN1, IGSF6, HINT1, PRELID1, NDUFA3, SAMD9L, DUSP11, CXCL16, GBP1, PPP1R10, GSTP1, CALR, DNAJB6, PRDX6, SUB1, PSME1, DDX60L, PLBD1, PGAM1, TIMP3, HSPA8, TGOLN2, RTN4, THBD, ASAH1, ARHGDIA, SMS, RNH1, HRH2, CD69, CLTC, IFI44L, NOP10, QKI, RPL14, H2AJ, LITAF, MTDH, NDUFB2, KMT2C, TRIM22, IFIT3, EIF5, ARGLU1, CCNI, TLN1, ARPC2, RPL12, SET, RPL7A, CD81, FFAR2, POLR2L, ITGB2, MT-ATP6, RHOA, RPS26, SOD2, ACTR2, PTPN12, SNRPB2, HSPA1A, HSP90AA1, PNRC1, AHNAK, MNDA, RPS25, SLC43A2, SRSF11, RPL18, SPARC, YTHDC1, ATP6AP2, EIF2S2, RPL10, SELL, TKT, RXRA, CIB1, LRPAP1, MIF, ADAR, PAPOLA, RSAD2, SRSF9, RSRC2, IL1B, IFI16, ATP5MF, BAZ1A, APOBEC3A, FNBP1, JUND, TNFRSF1B, VIM, SH3BGRL, PARK7, COX7C, RBM3, BST2, COX6A1, SEC62, HERC5, CTSZ, TMEM59, PSMA4, COX4I1, PCBP2, HNRNPU, BRD2, PHLDA2, CD163, CNBP, RPS27A, CD74, TNFAIP2, HNRNPC, RAB10, CLIC1, ANXA2, PFN1, NINJ1, MYADM, B2M, IFIT2, FUS, VDAC1, ENO1, SRP14, YBX3, HMGB1, TUBA1B, PLAU, CALM2, IL1R2, RPL22, ADAM10, SIRPA, COMMD6, PTMA, C19orf53, RPS4X, TIMP2, COX5B, FGR, XRCC5, RPL15, HSPA1B, POMP, SAP18, RPS15, HNRNPD, NAMPT, FOS, TACC1, CD59, ZFP36L1, KTN1, SF3B1, TPT1, NDUFB1, CCL3L1, EID1, GLIPR1, MIER1, MAFF, HLA-DRB1, ATP5PD, DDX24, KDELR2, MED13L, THRAP3, NDUFB4, SERINC1, NOL7, SSU72, MGST3, ELOB, LPCAT1, IRF2BP2, PPP1R18, TRA2B, HNRNPA3, GABARAPL2, YWHAE, MT-ND4L, RPL27A, CSDE1, FCGR3B, RPS12, SH3BGRL3, PSMB3, FCGR2B, YWHAZ, MCL1, BRK1, TBCA, BNIP2, BTF3, TPM4, XBP1, RPL36, LAMTOR5, KIF5B, SORL1, MT-ND5, CALM1, TPP1, SSR2, RPS3A, ACTB, RETN, PTTG1IP, MT-CYB, SP100, CREM, IFNGR2, ARPC4, TOMM7, CIRSR, AURKAIP1, FTH1, ARRDC3, CDV3, NFKB1, ANKRD12, RAD21, ZNF706, FLNA, COX7B, UQCRQ, YPEL3, CST7, HSPE1, IER3, CXCL8, GMFG, FCGR2A, LGALS1, BTG1, ITGAM, WNK1, YY1, PPIA, RGL4, ETS2, MRFAP1, TPM1, RPS11, RNF7, PRR13, UBB, GPX4, METRNL, VMP1, ANP32B, DUSP1, TXNDC17, PPIG, COPE, GSTO1, GABARAPL1, RPS8, DSE, RPL13, GNAS, BTG2, TPM3, EIF3K, PRPF40A, SAT1, S100A9, BCAP31, FAM177A1, IER5, PPIF, SRRM1, DNAJB1, DYNLT1, SEPTIN7, CLEC2B, ITGA5, CTSL, OST4, TMF1, CXCR4, TAOK3, HSP90AB1, COXFA4, SKIL, SGK1, SEC61G, TMBIM4, EEF1A1, BNIP3L, LAPTM4A, TCIRG1, ATP5MJ, IL1RAP, PGD, SMAP2, IFIT1, EIF3H, P4HA1, CORO1A, NDUFA1, HNRNPH1, SERBP1, FOSL2, MSN, NFKBIZ, SFPQ, PLEKHB2, GOLGB1, GADD45GIP1, RPS6, H3-3B, TNFAIP6, EIF3A, SRRM2, ROCK1, EFHD2, SF3B6, TOMM20, UQCR11, IRAK3, CALD1, ISG15, NR3C1, UGP2, CAPZB, PPP1R15A, PSMD8, RPS27, HNRNPA2B1, RIGI, SYF2, RPL7, KLF10, RBM25, EIF4G2, IFI27, MCTP2, BLVRB, ERBIN, HLA-DRA, RAN, SERINC3, UBL5, RPS15A, CCR1, C5AR1, FTL, ARL6IP5, TSC22D3, RPS13, SNRPG, ACTG1, UBA52, VCAN, TMSB4X, HCST, RYBP, HMGN1, IFI6, TXN, EIF1AX, IFITM3, ARPC5, RBM47, BSG, TOP1, RPL36AL, RPL31, RAB2A, ATP5PB, NUP58, GRINA, CHCHD2, SLC38A2, PNRC2, RHEB, PTGES3, EEF1B2, HERPUD1, TUBA1A, CLEC7A, KMT2E, DEK, SERF2, CD63, ATP5F1E, RAC1, RNMT, CAP1, TRMT112, TLR2, MACROH2A1, MGAT1, PFDN2, SEC11A, DUSP6, RPL30, VAPA, XRN2, REL, BASP1, DBI, CLTA, CSF3R, ZFYVE16, TMEM167A, SAT2, DDIT3, GUK1, DAZAP2, PSMA7, SDCBP, SAMD9, ARLN, TM9SF3, RIPOR2, NDUFS5, CTSS, CDC42, RPL28, SPPL2A, KPNA4, ARF4, HBEGF, MPEG1, NUCLEOLIN, SPCS1, DDX21, HLA-DRB5, NPC2, ATP5ME, HLA-DPB1, MT-ND1, TGM2, CFD, UBE2D3, RPS23, AIF1, SFT2D1, ATOX1, MX2, SCAF11, C1QA, EIF3E, RBPJ, ARHGAP18, RPL29, UPP1, RPL4, RPL37, BLOC1S1, MGAM, RRBP1, DDX3X, GNS, RHOH, EIF1, PPIB, ALOX5AP, PPP4C, SELENOH, UQCR10, ATP5MC3, C1QB, HLA-DPA1, ENY2, MAP1LC3B, CHMP2B, C11orf58, HSPA5, EIF4B, SSR3, SLC3A2, ATP6V1G1, FPR1, TMEM123, ITGB1, PLAUR, JPT1, PIM3, ZNHIT1, SLC25A6, RPL5, PABPC1, MYL12B, RBMS1, HLA-A, EIF5B, TMEM258, NAP1L1, ADGRE5, EIF2S3, RPL27, SRSF2, S100A11, PSMB1, IER2, RPL35, MOB1A, MRPL33, RPLP0, IVNS1ABP, CSTB, DOCK5, HNRNPA1, SPAG9, EREG, YWHAH, CD55, FNDC3B, RPL23A, CCL3, ARID4B, CEP170, CFL1, ANXA3, TRIM38, PLIN2, NUCKS1, EDF1, SPI1, EIF3J, SELENOK, CD52, CDKN1A, MT-ND4, ATP1A1, TAPBP, COX6C, PLSCR1, IQGAP1, S100A4, CAPZA1, PTP4A2, ARPC3, CHMP2A, TMA7, BID, RNF181, ATP6V0E1, PCBP1, EVI2B, PTPRC, RPL3, OSBPL8, MTPN, PPP1CB, AGFG1, TYMP, CFLAR, ATP6V1E1, ANP32A, MAPRE1, YWHAB, SH3BP5, PRDX5, S100P, CALM3, GRN, VAMP8, VEGFA, FAU, PAIP2, EMP3, RPL18A, COX8A, ADM, GAPDH, RPL41, CAPG, APLP2, ELOC, GADD45B, CAPZA2, PPP1R14B, HMOX1, RAB5C, CTSD, RPL23, OAZ1, SSR4, NFKBIA, EIF4A2, TRIR, FOSB, CCL4L2, FCGRT, ABCF1, SNX6, SERPINB6, AP2S1, CYP1B1, SARAF, CD44, KPNB1, ACSL1, RBM8A, ITGAX, HNRNPF, DOCK8, SNX3, DNAJC8, NR4A2, SEM1, EML4, RPL32, LAMP1, RPLP1, NDRG1, QSOX1

Column: CTM2-13-e1234-s005.xlsx-Table_S5-Unnamed_23
Caption: Supporting Information  Click here for additional data file
Genes (988): CCL4L2, SNU13, SEM1, GK, TPM4, BST2, THBD, ATP5MG, IRF2BP2, TANK, SP100, BSG, TMEM165, SPCS2, PDXK, ENO1, TMEM258, LDHA, RPL11, CREM, H2AJ, RPL8, RBM3, RAB2A, IGFBP7, FTH1, TNIP1, CALM2, UBC, APLP2, SERINC1, RPL5, RPL6, PHACTR1, DYNLT1, GPBP1, VSIR, BID, OSBPL8, EREG, ZFAND5, SAMD9, GADD45B, KIF5B, EFHD2, SPCS3, RNF7, SELENOK, ITGAM, ACTN4, PSMA1, HLA-DPB1, MAP1LC3B, RPL4, TOMM20, KLF10, HNRNPF, TALDO1, RHEB, RSRP1, HNRNPM, VIM, RPL27, RNH1, MTPN, TPP1, TMEM50A, EIF3J, S100A12, WDR1, TBCA, B2M, HBEGF, TAOK3, RBM39, ANKRD12, HSPE1, RAN, ARRDC3, S100A9, ABCF1, CCL3L1, RNASET2, ACSL1, BAZ1A, FNDC3B, TMA7, NR4A2, FCN1, S100A6, SEC11A, ROMO1, HCST, CTSZ, NDUFC1, HMGN1, SNRPB2, DUSP1, NDUFB11, RBMS1, PLSCR1, TPR, RPL10, PTMA, GCA, SLC38A2, FCER1G, GNAI2, RPL3, SEC61G, RPS13, SLC3A2, IFRD1, TUBA1C, FOSL2, MGAM, SLC11A1, CHMP2A, SRRM2, RPL13A, SSR3, COX8A, SERPINB6, CD300E, SAT2, RIGI, ACTR2, LRRK2, CD52, MSN, EEF1B2, IRAK3, KLF2, RTN4, MT-CO3, ATP6V0D1, MCL1, SLC2A3, FTL, RETN, RPL27A, RAB5C, DDX60L, ATP5F1D, NDUFA2, HSBP1, DRAP1, METRNL, GOLGB1, RPS14, GSTP1, CDA, ATP5MC3, UPP1, ZEB2, SSBP1, MED13L, FCGR3A, BZW1, TXN, CANX, RPL13, SH3BGRL, DDX17, SSR2, MT-ND4, PKM, TNFAIP2, SAMD9L, RAB1A, SELENOS, FNIP1, DDX18, WAC, GABARAPL1, SELENOW, PAIP2, UQCR11, PGD, PPP1R15A, TNFRSF1B, RBX1, SORL1, PGK1, CDC42, TIMP3, NIBAN1, SMS, MRPL33, NDUFA1, FXYD5, ANP32A, RPL23A, CCNI, HNRNPU, AKAP13, SRSF3, AGFG1, PDE4B, ELOC, HNRNPA1, TRIM38, SERBP1, SUB1, NDUFB2, S100A10, APOBEC3A, GBP1, GADD45GIP1, MORF4L1, PFN1, ATP6V1E1, ALOX5AP, TKT, CYBB, POLR2J, S100A11, TOMM7, GAPDH, FYB1, SFPQ, LAMP2, ATOX1, UQCRH, FAM107B, FAM177A1, DOCK8, IFNAR1, VAMP8, PPP1R12A, MS4A7, CYP1B1, DAB2, PFDN2, ATP6V0E1, THRAP3, MT-ND3, PFDN5, RPS25, HLA-E, PHLDA2, TNFAIP3, INTS6, IER3, EIF5, FLOT1, RPL7A, IFIT3, CCL3, ARPC5, GRN, RNF13, CLTA, LCP2, ATP5F1E, TXNDC17, ANAPC16, FN1, FGL2, SOCS3, P4HB, G0S2, COX7C, LITAF, TYROBP, BNIP2, YTHDC1, RPS26, AIF1, TYMP, IL1R2, PJA2, RBPJ, GNB1, TAPBP, SUMO2, LGALS1, ATP5PD, GOLGA4, C3AR1, RPL12, SFT2D1, HSP90AA1, UBE2B, RNMT, IFNGR2, MT-CO1, PRR13, EIF4A2, NUCKS1, FCGR2A, RPL37A, SNX6, PCBP1, PICALM, PRRC2C, CALM1, FCGR2B, ANXA3, RAC1, RPS9, RPS18, TIMP2, YWHAB, MOB1A, VMP1, COXFA4L3, ZFP36L1, RILPL2, WSB1, GLIPR1, DDX3X, RAD21, DAD1, RPL22, HSPB1, DNAJB6, PPIG, TACC1, FOXO3, UBA52, LIMS1, DNAJA1, HLA-A, SERPINB1, PSMA4, BNIP3L, LAPTM5, PPIB, KMT2E, PIM3, MAP3K2, CAPZA1, RGL4, CMTM6, EHBP1L1, MRFAP1, SPARC, BLOC1S1, CD164, CD14, EIF2S3, ATP5MC2, SPCS1, PILRA, CXCL1, KLF6, CTSL, YWHAH, COMMD6, SLC25A6, RPS8, TSPO, NUP58, PTGS2, RPL32, EIF4B, ARF4, CAPG, RPS5, RAB31, RBM47, BRD2, H3-3A, ARPC1B, TAX1BP1, RPL34, RPL36, ICAM1, BCAP31, PABPC1, ADAR, TOP1, AZIN1, RPL31, CLEC2B, DYNLRB1, SH3BGRL3, ACTR3, CIAO2B, SLC25A37, EMP3, ATP5MJ, CIRBP, CAPZA2, RHOH, ZNF706, TXNIP, SERINC3, JMJD1C, RXRA, RPS27A, SLC25A3, ENY2, PSMB3, SLC16A3, MYH9, KPNB1, AFF4, YWHAE, EEF1A1, RPS20, PTPRC, LAMTOR1, FCGR3B, TMEM167A, ANXA1, VCAN, TGOLN2, PRPF40A, TCF25, RGS2, COPE, TAF7, DNAJC8, VASP, ALPL, COX6C, EML4, RPLP0, WNK1, RPL15, RPL23, SRSF7, HERC5, SGK1, UBE2D3, TPT1, SSU72, CYBA, CFLAR, CD44, DSE, PRDX5, CTSB, EVI2B, ZNF292, IL1RAP, IFIT2, VAPA, C1QB, BCL2A1, GUK1, PSAP, CARD16, TNFAIP6, OAZ1, SRRM1, HMGB1, ATP6V0B, ETS2, CDV3, ITGB1, HLA-DRB1, CD81, STXBP2, AHNAK, PNISR, OST4, MGST3, CXCL8, RPS3A, RIPOR2, MAFF, LILRB1, PPP1R18, GABARAPL2, ACSL3, GMFG, RAP1B, GPX4, SOD2, SIRPA, RPS7, RBM8A, VAMP2, ATP13A3, CLEC7A, CSF3R, RAB21, ERO1A, TUBA1A, SRSF4, KPNA4, UQCR10, FLNA, ATP5PF, SON, TAGLN2, EIF3K, FRMD4B, HSPA1A, PLAU, RHOB, ARPC4, RPSA, SF1, IVNS1ABP, JPT1, TPM3, RYBP, RPS29, C11orf58, LAPTM4A, RPL19, RPL18A, IFI44L, RAB10, HSPA1B, COX6B1, LAMTOR5, IL1RN, ADM, CEP170, YBX1, IFI27, ARID4B, NR3C1, CDKN1A, LRRFIP1, YY1, PDIA6, H2AZ1, OGA, ANXA5, ATP6AP2, SYF2, EIF3H, NAP1L1, XAF1, ATP5MK, MX2, SRSF2, HSPA8, ARHGDIB, EIF1AX, BTG2, RPS15A, ATP6V1B2, TNFRSF1A, RPL38, CD83, SELL, RPLP1, ISG15, MLF2, CNPY3, SF3B1, PARK7, NOL7, HERPUD1, LYZ, SAT1, ITM2B, CD59, PPP1CB, EIF2AK2, FPR2, TREM1, GNAS, GNB2, EEF1D, RPS3, HLA-DPA1, NUCLEOLIN, SERTAD1, MYADM, ANKRD11, CFD, HM13, MORF4L2, EEF2, TMBIM6, TUBA1B, TRA2B, AURKAIP1, DOCK5, COX7A2, MYL12B, CD53, MT2A, RRBP1, RPS2, CXCR2, PLIN2, FKBP1A, NFE2L2, KTN1, UBXN1, CTSC, SPP1, NDUFS5, QSOX1, GNS, IER5, RPL7, C1orf162, HSPA5, H3-3B, IER2, MTDH, CD63, HSPD1, JUND, RBM25, PLEKHB2, RPL29, HSP90B1, MT-CO2, ARL6IP5, FCGRT, N4BP2L2, ELOB, CXCL16, ARPC3, SH3GLB1, HNRNPA3, TPM1, UBB, IFITM1, ITGAX, HNRNPC, NPM1, DDX24, CSTA, TCIRG1, RSL24D1, CTSS, SERF2, RPS28, RPL37, MX1, RPS27, CD55, RPL14, PSMA7, RPS15, PLEK, ADGRE5, RIOK3, CAPNS1, ADAM10, DEK, ARHGDIA, CLTC, UBXN4, SH3BP5, CAP1, BRK1, MT-ND2, PTTG1IP, PLBD1, RPL39, MAFB, EID1, EIF5B, RPL9, MT-CYB, IFI6, PPIA, RPL18, PDIA3, UGP2, MAPRE1, COXFA4, TIMP1, FOS, TMSB4X, TSC22D3, DNAJB1, LAMP1, MPHOSPH8, COX4I1, KDELR2, ATP6V1G1, HINT1, COX5B, RNF181, GCC2, BTG1, CFL1, ATP5PB, SKP1, HNRNPK, XBP1, RSAD2, HNRNPD, ZFYVE16, PTPN12, COX7B, HRH2, ATP6V1F, CCNL1, MCEMP1, IFI16, SCAF11, SPI1, S100A8, MACROH2A1, CORO1A, RPS19, RPL35, SKIL, WASF2, DSTN, ATP1A1, KMT2C, MT-ND1, CSNK1A1, MNDA, CEBPB, FGR, EIF1, SEPTIN7, ACTN1, JUNB, RER1, HLA-C, BOD1L1, RPL41, LAMTOR4, NDRG1, BTF3, NDUFB1, CALD1, COX6A1, TLN1, RPLP2, YPEL3, RPS6, PPP4C, LGALS3, HNRNPH1, MYL12A, ROCK1, DDIT3, PPP1R14B, RPS16, HMGN2, TPI1, TGFBI, SET, BRI3, MT-ND5, ATF4, CDKN2D, CALR, GRB2, CD69, HNRNPDL, SERP1, EIF4G2, RPL10A, S100P, FUS, CIB1, EIF3A, NDUFA3, TMEM59, CCL4, DAZAP2, TRIR, POLR2L, TRMT112, HIF1A, SRSF9, XRN2, NFKBIZ, GRINA, ATP5ME, CAPZB, S100A4, PPP1R10, LPCAT1, SARAF, EIF2S2, PRELID1, ZNHIT1, RPS21, COL4A1, CSDE1, NDUFB4, BLVRB, TGM2, TRIM22, FFAR2, REL, CEBPD, PSMB1, RPS23, PET100, JUN, GLUL, IL1B, SMAP2, CST7, COX17, TMSB10, SAMHD1, C1QA, ZNF207, CXCR4, PCBP2, SRGN, PTGES3, BASP1, DUSP6, PTAFR, RPS10, UQCRB, SERPINA1, CTSD, MGAT1, OLR1, HLA-B, PROK2, TMEM123, ERBIN, CIRSR, CSTB, ARPC2, UBE2D2, CD93, CD99, CLIC1, ITGA5, NPC2, DYNLL1, HSP90AB1, LST1, VDAC1, MARCKS, ARHGAP18, SEC62, TMBIM4, NFKB1, NINJ1, CTNNB1, MPEG1, RPS27L, RPL35A, DDX5, SNX3, BUD31, SPAG9, KRAS, SDCBP, SQSTM1, GDI2, CHCHD2, ELF1, PRDX6, YME1L1, MIF, MT-ND4L, SPPL2A, VNN2, MS4A6A, CHMP2B, RALGDS, EIF3E, PGAM1, EDF1, POMP, RPL28, IFITM2, ATP1B3, VEGFA, FPR1, JAK1, ANP32B, PNRC1, C6orf62, NAMPT, SRP14, RACK1, NFKBIA, AP2S1, PARP14, RPL21, PSME1, PTP4A2, RHOA, PPIF, CNBP, HLA-DRB5, CHMP5, CALM3, CCR1, C5AR1, ISG20, PRDX1, PNRC2, GPCPD1, SERPINB9, SELENOH, P4HA1, RAB8B, SLC43A2, TMF1, QKI, IQGAP1, ATP2B1, DBI, TLR2, GPX1, SF3B6, PAPOLA, SNRPG, DDX21, RPS12, DDIT4, ACTB, UBL5, NEDD8, HMOX1, HLA-DRA, TMOD3, ARGLU1, CAST, ASAH1, RPL30, SRSF5, GSTO1, IFITM3, TNFSF13B, ZFP36L2, ARLN, TMED10, CST3, RPS4X, CD163, ANXA2, TRAPPC1, RAB7A, WTAP, LY6E, DGUOK, NACA, MT-ATP6, RPS24, GLRX, FAU, FOSB, CFDP1, TM9SF3, EIF1B, COTL1, PLAUR, NICOL1, CD74, CCL2, FNBP1, TUBB, ATP5MF, CBX3, PAK2, MYL6, C19orf53, YWHAZ, RSRC2, SSR4, SAP18, RPS11, ITGB2, RPL24, IGSF6, RPL26, SRSF11, SEC61B, CMTM2, MIER1, YBX3, PSMD8, XRCC5, CALU, SP110, MCTP2, PTBP3, NOP10, UQCRQ, HNRNPA2B1, LRPAP1, ARF1, ACTG1, RNF149, RPL36AL, IFIT1
